Paper: PMC5619771
Source: Rummagene, which extracts columns of genes from supplementary tables. Genes are given as human symbols even where the study used another organism, and not in the table's order.

Column: pone.0185083.s002.xlsx-VAI-Unnamed_3
Caption: **S2 Table**  Variant annotation information for the independent signals associated with RDW.(XLSX)  Click here for additional data file
Genes (164): TIGD5, CDH24, RCCD1, PDS5A, PSMB11, GALNT2, AP1M2, GRIN3B, SLC17A2, BMP8A, UBE2L3, FAM222B, ISCA1, PTTG1IP, ARL17A, SLC12A7, NEK2, MARCHF8, NKX6-3, PNKD, ZNF211, ATP1B3, HEATR3, LIN52, MYO9B, PYCR3, WIPI1, TUBD1, GATAD2A, PEX12, HFE, PPP1R15A, STX7, TRIM58, FADS1, FADS2, FNDC3B, PDLIM4, SLC22A23, BUD13, SPTA1, SERTAD2, HSCB, DNAJC13, CLMP, SMIM1, AXIN1, BNIP3L, NT5C3A, CRAT, HBD, AVL9, APOC1, DIP2B, MAST1, BBOF1, TMC8, SLC4A1, CERS6, DNASE2, NRF1, BCL11A, MYO19, GTF2IRD2, E2F2, UGCG, TFR2, SLC25A37, PSMB5, ACTL6B, ALDH6A1, EHBP1L1, MXD1, CD82, ITGAD, USF2, TYMP, C9orf153, RRM1, C1orf105, MVK, UNC119B, EIF2AK4, CCDC116, TMEM259, ATP2B4, DNAJA4, TFRC, KANSL1, TEX9, GAS6, PDCD5, NPLOC4, SOX6, EP400, ARK2N, TAC3, SPTB, TMC6, ANKRD27, HAMP, BRD3, CCDC27, LUC7L, MICA, PATZ1, RBL1, PRC1, FOXK2, FAM114A2, MFSD2A, GOLM1, TMPRSS6, RHCE, ATR, KANK2, CIMAP1B, LMBRD2, CEP170, PNPLA3, FRMD4A, KCTD17, CCND3, CD36, RCL1, RBBP5, ITSN1, PLD1, YDJC, ZFYVE1, SKIC8, NFE2, C10orf88, ARMH4, MICB, TK1, SEC14L4, SLC12A2, AFMID, PARP10, BTG2, CHEK2, NOTCH1, NOL4L, NKD2, NATD1, GFI1B, ABO, HBM, ZNHIT3, EEF1D, WDR20, ATP11A, FTO, UBXN2A, APOE, ANK1, CHAF1A, DONSON, GRINA, TNPO1, TBC1D12, MTDH, NICN1

Column: pone.0185083.s003.xlsx-eQTLs-Unnamed_16
Caption: **S3 Table**  Whole blood eQTL information for the RDW signals.(XLSX)  Click here for additional data file
Genes (101): MRPL52, TRIM58, GUCD1, UBB, LMF2, ENTPD4, ZNF707, NAPRT, FBXO7, PSTK, SLC25A37, GAS6, BTG2, GFUS, RRM1, MYO19, DNAJB2, TMPRSS9, IFIT1B, DMTN, DFFB, FIS1, ZNHIT3, TRIT1, DNAJA4, PHOSPHO1, WDR20, KREMEN2, SLC22A23, PRDX5, XK, HSD17B14, BYSL, CEP104, FBXO9, ARSG, PIM1, LRRC47, CCDC117, PRKAR1A, XBP1, SDCCAG8, OR2W3, NUCB1, SLC4A1, ISCU, TRIM10, LIMK2, KRT1, FBN2, RAP1GAP, MT2A, BRD3, BNIP3L, BCL2L1, PIP4K2A, CA1, ALAS2, TPGS2, SAMD9L, PRMT5, ESPN, ARK2N, PIK3IP1, KEL, PPP2R5B, CHURC1, NINJ2, PTTG1IP, MYL6, SELENOM, ATP5F1A, TSPAN13, PDZK1IP1, RIOK3, B4GALT3, OSBP2, ODC1, PPP1R15A, GGNBP2, UBE2G2, GMPR, PSMB5, HSCB, CCND3, TRIM38, SLC2A1, SCO2, VWCE, CERT1, UBXN6, FNDC3A, GPR146, DCAF12, FRS3, PTMS, AADAT, MSI2, TYMP, ROGDI, SVBP

Column: pone.0185083.s003.xlsx-eQTLs-Unnamed_21
Caption: **S3 Table**  Whole blood eQTL information for the RDW signals.(XLSX)  Click here for additional data file
Genes (16): GAS6, PSMB5, CCND3, TYMP, SLC25A37, PTTG1IP, WDR20, ZNHIT3, PPP1R15A, BNIP3L, HSCB, BRD3, BTG2, RRM1, SLC22A23, MYO19
